Gene lists read by software from the paper's tables and supplementary files (Rummagene). Names were converted to human gene symbols, whatever the organism studied; row order is not kept.

Genes (1251): STAM, KNL1, APPL1, SF3B1, AP1S1, SLC38A2, PAICS, SMARCA5, POLR1G, RAB14, IQGAP1, ARHGAP1, DDX19A, EDC3, ACTR2, KIAA1549, BNIP1, TOE1, NUMBL, NAP1L1, XPO1, CORO1C, GLRX3, BPTF, DTX1, LZTS1, TBC1D5, MAN1A2, GNA13, ARL4D, PABPC1, SLC30A6, CHLSN, ARFGAP3, NCK1, SEC31A, RAB11FIP2, FAM114A2, CNOT1, CD99, DNAJC13, NIP7, ARPC2, CRNKL1, UTP15, UBXN4, ITCH, MAPKAP1, CEP97, PSMD6, TNRC6A, SLC1A4, TAB1, POM121, ARHGAP32, VIM, CARS1, TCOF1, CDC42, SH3KBP1, BSG, MPP1, WDR12, MTOR, TUSC3, PRKAR2A, RAB1B, CTTN, FYB1, LUZP1, STAG2, ARAF, RABGAP1, NISCH, TMX2, PAK4, ABCF1, RUFY3, MYH14, DAGLB, ITGB2, PRIM1, HLA-A, RESF1, NEDD4, FAM120A, RPP30, MARK3, PPP6R3, ZFYVE9, NEK1, DGKB, NCAPG, SSH2, NUP88, TRIM23, PPP2R2A, GEN1, CAMSAP1, NUP153, KIF11, PSME4, ARAP2, KYAT3, TNRC6B, ZC3HAV1, PDLIM1, UPF2, DYNC1H1, NOC2L, MRE11, RGS14, RANBP1, DNMT1, ABHD17B, RBM14, SLC30A7, SEC24D, ARFGEF2, SMC6, VPS26A, LSS, PARP1, TMSB4X, PPIG, IDI1, CPD, CPSF7, CCDC43, EPB41L5, PPP1CC, ANKS6, NPEPPS, ARHGAP30, MIOS, DCTN4, CAPZA2, PSAT1, USO1, PPP1R12A, ERCC6L, PIKFYVE, MVB12A, MED23, AHCYL1, HUWE1, SMU1, CCDC124, CISD2, TSN, UTP6, RER1, FLOT1, BUB1B, IFI16, WDR43, UBA5, RFTN1, YTHDC2, CUEDC2, FAM171A2, GORASP2, CCDC88C, INPP5B, UBLCP1, ARHGAP4, CC2D1A, CHD2, VPS37A, PRKAB1, RAF1, CKAP5, SYPL1, DPP3, REPS1, SNRPF, OSBPL11, CD2, WIPI2, MAPRE2, BUB1, CD2AP, ATP2C1, SIGIRR, G3BP1, DCPH1, CPSF1, PRMT5, NONO, ADD3, ATP2B4, GNAQ, TACC1, NUP42, LPP, USP32, SEC24A, TTC1, NANP, FHL1, DDX3X, ARHGAP45, TSC1, AP2S1, N4BP1, OCRL, PEBP1, SCYL2, STK4, HCFC1, CAP1, FNBP1, LDHB, ARID1A, UBAP2L, MYOM2, PRKDC, AP1G1, RCC2, RNF121, STRAP, ZC3HAV1L, ATP6V0A1, ORC3, EIF3J, ZDHHC18, TXN, TRAPPC8, WDR3, SCYL3, MDH1, MYO1B, YARS1, STOM, EIF3E, RTRAF, SLC12A7, PPME1, SNAP29, GGA3, ERGIC1, ABI1, STAT1, UBE2O, SEPTIN6, HELLS, LDHA, PSMD3, UACA, NAA15, RBM25, USP15, STXBP5, AP1M1, OLA1, STAT3, PPP6R1, CAPZA1, SLC7A1, FASN, TCF12, DHX37, CUL3, PRRC2A, SORD, SMS, SLC20A2, SF3B6, AMPD2, ATP13A3, TFG, DDX47, UPF1, EEF1B2, CIP2A, MYH10, GNAS, ARHGDIB, FHOD1, FLNB, NOL10, KIDINS220, QARS1, ARRB2, SRSF11, TBCE, PAFAH1B1, MED15, GIMAP1-GIMAP5, NUP188, RAE1, CLASP2, THOC2, SPN, UBAP1, YIF1B, PLCB1, BRCC3, USP10, RGPD3, CHTF18, SPAG9, KPNA3, LYSMD2, GAS7, TAGLN2, GNE, ETF1, BABAM2, PLRG1, PLEKHA7, PAK2, FUT8, GOLGA5, AKAP10, TBK1, TRAPPC12, RHEB, PPP4C, PPM1A, CYFIP2, NBEAL1, PHIP, CUTA, RPS6KA1, MICAL1, COPS5, LYPLA2, CDK6, PARP16, RNPEP, LCP2, EEF1D, ADA, EXOSC4, PTPN22, PKN2, LCP1, MAN1B1, METTL16, CHMP5, NOP14, YWHAB, LARP1, MAPT, ARCN1, ISOC1, UBR4, FXR1, RAN, CSTF2, MTMR1, MON2, SMCHD1, PRRC1, SLC39A14, CHMP4A, CCAR2, STIM1, NUP50, DBN1, CCDC117, CCZ1, WDR18, PSMB5, PTK2B, YWHAE, GTSE1, NOP58, BRCA1, VPS13C, PHACTR4, FER, PTK7, CLCN7, ZNF281, NCKAP5L, MAP1A, SLC19A1, ACAT2, ZDHHC20, POLR2A, DOCK7, WIPF1, LRRFIP1, ASRGL1, NOMO2, STX12, COPB2, USP8, DLG1, FLNA, SEC23B, MYBBP1A, CHD4, RPTOR, PUF60, GSPT1, CIT, EIF3F, XXYLT1, CDCA3, UBASH3A, XPOT, FRYL, ZFYVE1, CAMK4, KCNAB2, CD247, SPART, RCE1, AKAP11, ELP1, FOXK1, CRYBG1, ITGB1, ARHGAP25, LNPEP, POLR2B, MIF, SNRPA1, USP7, RABL6, SEC16A, XPO7, EPS15L1, GIT1, GNAI3, USP42, UTP20, SPTBN1, FIP1L1, LPXN, XAB2, LSM14B, OSBP, GLIPR2, GSK3A, SLC7A5, ARHGEF7, PLXNA3, PSME3IP1, FANCD2, PRKACA, GIMAP7, BAG2, ARHGAP15, RAB6A, BUB3, TOM1, PALD1, CIAPIN1, YTHDF1, HSPH1, DOK1, YTHDF2, SRP68, NUMB, KIRREL1, MAD2L1, AHSA1, FARSA, SPATA2, KIF16B, WASHC5, COG1, LNPK, CCDC88A, EHBP1, PURA, IGF2BP1, RCSD1, CLUH, NEK9, ELOC, BET1L, NSFL1C, TBC1D15, TIPRL, DNTT, SNAP47, PCBP1, CARMIL2, RSPRY1, INF2, PARG, ARFIP1, DDT, NUDCD2, TOP2B, ITGA4, NUP93, AGL, PLEKHA5, CDC37, TPD52, SHTN1, ANKLE2, IMPDH2, GAPDH, TFRC, CAPN1, RSBN1L, NCAPG2, SLC1A5, VAPA, SBF1, DGKA, SYNJ2, ARHGAP35, RAB11FIP5, IMPA1, SEPTIN7, DENND11, NHERF1, CXCR4, ZFYVE16, NEMF, PPP1R18, THEMIS, GIT2, SLC20A1, NOP2, MAP4, PIK3C2A, ABCC1, LAMTOR1, EIF4H, IPO5, SMG9, WWOX, NIT2, PARP10, RNASEH2B, EEF1G, ZW10, SCAMP3, POGZ, TULP4, EIF4G1, VARS1, SRP54, ADRM1, NUP160, PLEKHO2, JPT1, EIF3I, RASSF5, PPP6R2, VIPAS39, TANK, SCAMP1, STK38, PIK3C2B, RAB11FIP1, TKT, ROCK2, ACTN4, RPGR, DKC1, KLC1, SLC29A1, NF1, NAP1L4, LRP6, MGAT2, PIK3R4, CHMP4B, RPAP3, CCDC138, TMEM87A, HAUS6, NUP155, RPS3, NUP98, SLK, SEC24C, LMAN2, TLN1, NUMA1, TEX264, FAH, PSD4, SORL1, PTPN11, ERGIC2, SNAP23, NCK2, WARS1, ADD1, BYSL, SLC30A5, CSTF3, IPO7, ROCK1, TPP2, STMN1, PSMD1, LPCAT1, TMEM201, FERMT3, YIPF5, ARF5, AP4E1, HTATSF1, ASCC3, NT5C2, SCAMP2, EIF2A, SENP1, UNC13B, CDV3, STIP1, CUL2, TRAT1, ARHGDIA, YTHDF3, MAGED2, MMS19, PCNP, SASH3, MOB3A, RARS1, RALGAPB, AMOT, HGS, SMARCA4, NEDD1, PARD3, MYO1G, MSTO1, ACSL4, TDP2, ACOT7, UNC45A, VPS33B, VPS8, DYNC1I2, STRN, KANK2, ANAPC1, LIN54, DYNC1LI1, C1orf52, VPS16, LRBA, SUGT1, VAMP7, DDX6, SIPA1L1, GRK3, PSMD7, MGA, GBF1, HSPA4, CORO7, ZNF148, AFDN, CCT5, CLINT1, DNAJB1, PDXDC1, PIP4K2A, GALNT1, NEO1, ERBIN, ATG2A, SYNRG, BET1, ZC3H14, SNX5, MAVS, SEC24B, HMBOX1, NECAP2, SPG21, ADSL, SNW1, CHD1, GCLC, MARCKSL1, BOLA2, SLC16A1, METTL21A, CEP350, ANKS1A, AP3B1, SEC23A, NUP133, ATP11B, LMNB1, AP3D1, DHX16, SLC35G3, LDAH, YKT6, CPSF3, GSR, DOCK2, LSG1, SH3GL1, NUP62, MSN, TMED10, SCRIB, KDM3B, DEPDC1B, CMAS, GTF3C1, RAB27A, AASDHPPT, LYPLAL1, ABL2, GLO1, PALM2AKAP2, SAAL1, ELOA, SPEN, LBR, TM9SF4, SEC22A, IFIT5, GOPC, EXOSC10, EIF3G, PATL1, KPNA4, COPZ1, ARHGEF18, RAB2A, TMED4, CHMP2B, CNN2, FUBP1, CRACR2A, PRKCB, AHNAK, AHCTF1, NIFK, SSRP1, TM9SF3, OSBPL5, YEATS2, SLC2A1, EPB41, SEPTIN2, SUPT16H, EHBP1L1, SIRT2, EXOC4, NUDC, SCFD1, SLC35E1, NCOR1, POLR2M, SRA1, MTDH, TRIP12, SKA3, PLIN3, WDR44, NMT1, STAMBPL1, ALOX12B, RPL12, XRN2, PNP, ORAI1, UBE3A, CNP, VBP1, G6PD, FLOT2, PFDN2, ANXA1, FDPS, GRK2, HSPA8, RNF214, GTF3C5, NUP107, BRAF, PDLIM5, EMD, HMGCS1, WDR36, TOLLIP, IARS1, AP3S1, RUBCN, GOLGB1, SLC9A1, EFHD2, RFC1, RAB35, EPB41L2, HSPA6, CLEC16A, CDKN2AIP, COPS3, DDX24, UFSP2, STX5, RIPK1, MPG, PSMC5, NELFB, GPI, ANKRD17, PTPA, BLTP3B, RRM2, GTF2A1, STAMBP, EIF3A, PRR12, EIF3L, STRN3, CC2D1B, RAP2B, ASPRV1, SEC22B, MARF1, HCLS1, DRG2, CLTC, CERT1, XRCC6, RABGAP1L, VPS53, PRDX1, GOLGA3, DVL2, ABR, PSMC3, JAM3, PCBP2, SEC23IP, TUBGCP2, ANKFY1, POP4, PSMA6, C1orf198, ZC3H15, STAU2, NEDD8, PLEKHA2, APOBR, SNRNP200, LOC102724159, IRAK4, FKBP15, PPP2R5D, ATG2B, SON, CDK5RAP3, BIN2, SNRPB, RPRD2, CAPZB, PARVG, PRPF3, ATXN2L, GNL1, ESRRG, SIN3A, VAT1, RAC1, ARPC5, ARPC1B, MYH9, PGD, CASKIN2, RUNX1, ZDHHC5, MIS18A, JMY, SLC4A7, RTN4, NUP58, ARHGAP27, ZAP70, GSPT2, RBSN, GEMIN5, B3GAT3, TAF15, MTRR, CEP43, AAK1, SMG7, RAPGEF6, MADD, XRN1, LMAN1, EMC8, CSE1L, GDI2, IPO9, WDR7, EXOSC9, ALMS1, SUMO2, ARFIP2, RHBDD2, JAKMIP1, SCPEP1, BMP2K, VAMP5, NELFCD, RAB9A, ADH5, SHC1, DEF6, GPATCH4, PACC1, LZIC, TBC1D10A, BRD4, MARK2, CSNK2B, DIP2B, APBB1IP, RABL3, SNX6, TRAPPC9, XIAP, ACBD3, CNOT2, LLGL1, SF3B3, PPA1, ATG4B, NFATC2, FERMT2, TMEM165, RPS6KC1, PPAT, BCR, PPP3CB, DBNL, RBBP6, RAB3GAP1, GGA1, DNMBP, MYG1, RANGAP1, NUDT21, MAT2A, IGF2R, PNO1, GPS1, PPP1R15B, CSK, WDR20, GPATCH1, SCYL1, CUL4B, MAGOHB, SAFB, CCT8, ITGAL, GRAP2, STX7, AGAP2, UCHL5, PTBP1, SMAP2, PIP4P1, HEATR1, SNRPC, GOSR1, SNX2, CDCA2, PKP4, CNOT12, HBS1L, NOL11, MAPRE1, NUP35, HOOK3, EIF2S3, GAK, NME2, UBAP2, TP53BP2, SF3A3, PLK1, EIF3C, LIMD1, XRCC5, PARK7, CBL, ATG3, UTP3, SYAP1, MACF1, NBEAL2, TM9SF2, SEPTIN9, PLCL2, NUP214, DENND6A, TTK, RAB8A, VPS13A, ARFGEF1, CROCC, CDKAL1, DDHD1, RUFY1, CMTR1, EP400, TARS1, ORC5, SAR1B, CD7, PGLS, TBC1D22A, VCPIP1, TTF2, EXOC2, KCNA3, PEAK1, DDX21, KCNA2, TXNL1, RPL30, USP6NL, CYRIB, CRLF3, MOV10, DOK2, ATP11C, EPB41L1, ICAM2, COPB1, CYLD, RALGAPA1, WASHC2A, SNX3, TMED9, TBC1D2B, TMOD3, SWAP70, AGFG1, SNRPD2, PICALM, SLC6A6, RBM17, GNAI2, USP5, ARFGAP2, VCP, EHD1, COPA, GOLGA4, ANKHD1, TRIM25, PPFIBP1, SORT1, NAE1, SPNS1, VTA1, RINT1, ZNF207, USP47, RANBP2, JPT2, FUBP3, SKAP1, PLAA, USP24, LMO7, AFG2A, TOP2A, ZDHHC13, PLCG1, GBE1, CSNK1A1, IPO11, DRG1, TBC1D10B, STX10, PPIP5K2, NCOA7, ABCF2, CHORDC1, AAAS, NPLOC4, LEMD3, GALNT2, MEN1, MINK1, ARL13B, ENOSF1, GRIPAP1, INCENP, ARF1, FHIP2A, EIF4B, MDN1, NUDT5, PSMC2, BPNT1, PDLIM7, DOCK9, TARDBP, CUX1, IST1, OSCP1, CAND1, EPS15, SREK1, PRRC2C, RNH1, HELZ, TWF2, TSC2, CAPG, M6PR, ELP4, ATP11A, IPO8, SRRM2, MOB1A, TCP1, AKAP13, CCNB1, FMNL1, CHAF1A, ENSA, SLC3A2, MTMR6, EIF5B, ICAM3, UFD1, PSMC1, AP2B1, ZYX, CEP170, SF1, GSK3B, EPRS1, NF2, RBBP7, ATP6V0A2, CNNM3, DCUN1D1, PECAM1, RASAL3, LCK, BCL2, BORCS6, ARHGEF6, PSMD2, KPNB1, SLAIN2, SPAG1, MPZL1, RIC8A, ST13, PDS5A, SRPRA, BICD1, TRRAP, DOCK10, HSP90AB1, STARD3, RPL10A, C11orf58, DCTN1, DCP1A, AHCY, SRPK1, EIF2S1, SMCR8, SLC12A2, CFAP20, PTAR1, EIF5, IRAK1, ACTMAP, FADS2, COPG2, PRIM2, CACYBP, VPS35, GAPVD1, CD5, PYCR3, COMMD10, TBC1D22B, RNASEH2A, SNX1, TAGLN3, PDCD6IP, LMTK2, USP14, EVL, SLC38A1, PDAP1, DIAPH1, IGBP1, CEP85, HDGF, NPC1, LASP1, U2SURP, RUVBL1, DDB1, EIF3H, NBEA, GNPDA1, TNFRSF8, PRPF8, TMED8, ZCCHC3, SNX17, STAT2, TAB3, SCD5, CNDP2, PCID2, EIF3B, KIF5B, RPS27L, FNBP1L, HSP90AA1, CPNE3, CHMP7, POLR2G, NDRG3, TPD52L2, RAB3GAP2, ARFGAP1, RICTOR, ITSN2, EIF4G2, ETNK1, USP9X, RRP1B, PGM2, ANO6, NBN, EPN1, SELPLG, FADS1, TMEM263, CLCN3, RASA2
Column: media-5.xlsx-Sheet5_Overlap_Nterm_vs_Cterm-Overlapping_and_unique_proteins_at_Kv1_3_N-terminal_vs_C-terminal

Genes (654): SAR1A, C2CD2L, EIF4E, TOR1AIP1, DHX9, SYMPK, GNL3, CAD, MARS1, SUN1, ECHDC1, EEF2, PRKAG1, GRAMD4, CHUK, SATB1, TTC4, TIAL1, CCT6A, ACTR3, SRPRB, FGD3, NCEH1, PSMD14, COLGALT1, TUBGCP4, EFL1, PRPF19, TALDO1, GLUL, MAPK3, PSMD5, CUL4A, CCDC47, NAA40, FAF1, IDE, RPA1, PLEC, TAF6, CCT3, HSPA5, HNRNPUL1, COTL1, OXSR1, RPL6, RETREG2, SUGP2, MPDU1, RAB5A, RHOG, PIGU, RPLP1, RBM10, SMPD4, TAPT1, ILF2, GDI1, ACIN1, NUDT1, DIDO1, DDX23, SYNGR2, ACTR10, PFN1, TTC9C, CEP152, ANXA6, GPHN, RPS20, MTHFD1, LIG3, CAMLG, UBA1, PSME1, SMARCB1, ACACA, PSMB1, EMC4, CDK2, ELMO2, VEZT, TPM3, CNOT11, NUP205, GOT1, NUP43, PRPF6, RUVBL2, STT3A, RSL1D1, PGM1, SRM, DDX54, NPM1, CDK1, NUP85, CPSF6, DAD1, MTA1, VPS25, PRDX6, TBCD, RPL3, RB1, ESYT2, IPO4, RUSF1, EIF2S2, UBIAD1, TMEM97, EIF6, PSMA2, EBAG9, RP2, SNRNP40, XPO5, PTPN2, EDC4, EXOSC8, DERL2, YWHAZ, MCM5, ADAR, DPYSL2, MAPKAPK3, IGF2BP3, CCT2, NR3C1, ERO1A, ARPC1A, UBAC2, SEC61B, ABHD12, WDHD1, WASF1, DHX15, GMDS, RCC1, TAOK3, NUDT16L1, UBE2V1, BCLAF1, MGAT4A, YLPM1, KDM1A, SEC63, EPHX2, RPA2, GOLT1B, TMX1, RETREG3, EIF3D, NARS1, OSBPL8, ZC3H11A, SLC10A7, PDS5B, STK39, PPP4R3A, MYL6, TAF1, STT3B, EMC1, RABGGTA, AP2M1, PFKP, DHX36, GRWD1, PGRMC2, ATIC, KTN1, BZW1, GLOD4, WDR70, PSMD8, RNF7, ATP6AP1, RIC1, BRCA2, SELENOF, MOGS, HSD17B11, HDAC2, EIPR1, URB1, VAV1, TAP1, DNM1L, PDCD6, CLGN, RPS14, KIAA0319L, PRPSAP2, ATP2A3, PSMA3, HACL2, KAT7, USE1, RPL4, GARS1, SYNE2, EMC3, DNAJC7, RPS7, TDP1, TIGAR, ACP1, RBBP4, DDX39B, EPHX1, ARL6IP5, MYO18A, PUM3, ADNP, HINT1, TCERG1, ITPR1, TACC3, HSD17B12, TNPO1, PCM1, JMJD6, RPS27, HIF1AN, ADSS2, PKM, TNPO2, RPL9, TBL2, AQR, DARS1, ARF4, LPCAT4, USP11, PHKB, PREP, NCAPD3, ZNF598, CTNNBL1, HSPBP1, LYAR, FLII, RAB33B, NCAPD2, PPP1CB, FRG1, ATP2A2, KIF23, SEC11A, MAGI1, SBNO1, PCNA, PSME2, CD3D, DHCR7, NDC1, FAM8A1, MAPK9, THRAP3, TNPO3, TMEM109, THUMPD3, RPLP0, KIAA2013, ILKAP, GALNT7, DUT, UFL1, SHMT1, ACTN3, FKBP5, CYP20A1, PSMA4, N4BP2, SF3B2, CSRP1, HS2ST1, LGALS9, RRP7A, RPA3, NCBP1, TRIP13, RPIA, CLPTM1L, UBR5, TTI1, MBOAT7, ABCE1, RHOA, AGPAT1, HPRT1, ITPR2, ATP13A1, HNRNPA0, AP1B1, SRP72, EIF4A3, CDK5, PSMB2, IFT25, RPS15A, ENO1, LPGAT1, TRAM1, PAPSS1, CDS2, LARS1, HMOX2, GANAB, SLC12A4, TYMS, GPAT4, PFKL, EEF1A1, CCNT1, EIF4A1, ACTN1, DGKZ, TMEM222, NCKAP1L, HNRNPA3, GYS1, BRIP1, SMARCD3, GTF2I, OAS2, PRDX2, PTPN6, AGTPBP1, PSMB8, TTN, RTN3, KNTC1, KHDRBS1, ZFPL1, NAPG, ATXN10, SAFB2, DHRS7, GTPBP4, HNRNPC, ALG5, NOC4L, RPL11, LIMD2, RASA1, CCT4, PSMD12, TMEM106C, BOD1L1, GART, ANP32D, SEC11C, API5, ANAPC7, ARHGEF1, SPCS3, LCLAT1, NUP210, RFX1, GPN1, BAG6, PSPC1, BTF3, C2CD5, FANCI, GMIP, ATP1A1, RPL23, DYNLL1, SEC61A1, HEMGN, NOP56, PPP1CA, CDK13, NAA30, NAT10, SSR3, PGAM1, ATP1B3, TUBB, SCD, BIRC6, USP16, ACLY, TMED5, HLTF, LRRC59, PDCD11, SNRPE, APEH, MEPCE, GFPT1, ALG1, DDX27, PRKRA, NUCLEOLIN, WDR75, DHCR24, ABHD13, SNRNP70, SPCS1, ALDOA, RPS21, SF3A1, ELMO1, LRRC40, PFAS, TELO2, HAT1, ILF3, CDK9, GCN1, PRPF4, TMEM214, DDX39A, PRPF40A, NXF1, KANSL3, CCT7, KATNAL1, MCM4, PTPN1, CASP3, RECQL, SACM1L, PSMB3, HTT, DDX18, NCLN, TCF20, UNC13D, RNF34, GTF3C4, INPP4A, SEPTIN1, RAB18, QTRT2, CORO1A, HNRNPF, RPS6KA5, KPNA1, PCYT2, KPNA2, RALBP1, TMED7-TICAM2, CTPS1, AUP1, CSNK2A1, SMC2, SND1, PRKAA1, TMPO, TMEM209, RAB5C, RRP12, PSIP1, RNF213, HNRNPA1, RFC4, RAD21, RDH11, NBAS, BAZ1B, ATL3, ERAP1, STRN4, SRRM1, HARS1, SGTA, TUBB4B, TASOR2, PSMD13, SARS1, AARS1, INTS3, AIP, RIF1, PSMB4, CANX, TRAF3IP3, IGSF8, VPS13D, USP19, NELFE, EIF4E2, YWHAQ, PPP6C, UBR1, LMBRD2, SEL1L, FAF2, MOSPD2, HNRNPM, ESYT1, PRDX3, ZNF638, KIF13B, DDX46, SPTLC2, DDOST, WASF2, EFTUD2, ALDH3A2, RPSA, NCAPH, RNF114, RPL21, PA2G4, NSF, STX18, SART1, PASK, RPN1, MAPK1, STK26, IP6K1, XPNPEP1, ACSL3, MKI67, SIGMAR1, OSTC, CHAMP1, UBA2, CHERP, EIF4A2, VAPB, BCL11B, CSDE1, CD82, TBL3, USP39, FAM111A, PFN2, TASOR, WDR1, RAI1, RPS11, AKAP8, PREB, ADPGK, RAB11B, LAS1L, NPM3, TMX3, HNRNPD, AVL9, NFKBIE, DPY19L1, SURF4, DNAJC9, DNAJA2, CD3E, BRI3BP, UFM1, PRP4K, PSMC4, ENDOD1, STRIP1, CYBC1, IKBKG, KARS1, HNRNPK, STING1, MTREX, PSMC6, RAB21, CTSC, CDC45, MCM6, DHX30, TUBA1C, SOAT1, NOL6, TMED2, UTS2, RAB2B, RPS5, ANKRD28, CFL1, ARF6, PIK3C3, SRPK2, PSMG1, DIMT1, ARPC3, PYGB, UBE2J1, TPX2, GALE, SQLE, DHX29, EBP, CBX3, CCAR1, RUSC2, RAC2, RPS28, GMPS, SGPL1, STXBP3, PGM2L1, ABCF3, RPL5, ATP5F1C, HSPA1L, UGGT1, TP53RK, PSMA1, PPM1G, RACK1, LPCAT3, UBL4A, ALG9, BPNT2, EXOSC7, ATL2, MCM3, TMCO1, APEX1, CLPTM1, CLIC4, SNU13, MLEC, DCAKD, TMX4, PTGES3, RAB7A, COPG1, DIS3, MCM7, RPN2, NPC2, ZMPSTE24, ALG11, RNMT, KDSR, TTLL12, ERGIC3, HDAC1, TXNRD1, PIGK, WNK1, BZW2, STAT5B, ELMOD2, CNST, SNX27, SMAD2, RD3, DDX1, RPS6KA3, BCAP31
Column: media-5.xlsx-Sheet5_Overlap_Nterm_vs_Cterm-Unnamed_1

Genes (24): TANC2, DENND1C, SLC30A1, GPRIN1, RGS12, LRP8, SPRR1A, PI4KA, SIPA1L3, PTPRK, SLC12A9, RASA3, SQSTM1, PKN1, EXOC7, ARHGAP39, SPTAN1, HEG1, FAM135A, ANKRD27, AAR2, PRAG1, SIPA1L2, CCDC102A
Column: media-5.xlsx-Sheet5_Overlap_Nterm_vs_Cterm-Unnamed_2

Genes (884): EFTUD2, NCAPG2, SOAT1, FAM114A2, MBOAT7, EIPR1, STK39, CCNT1, DHX30, UBA2, DDX46, NARS1, VIM, ERAP1, EBP, CTPS1, EXOSC7, TOR1AIP1, APOBR, ELMO1, CYP20A1, INPP4A, SAAL1, CAPN1, SEL1L, SKA3, PRPSAP2, ACIN1, UBR5, RPS15A, HACL2, CDK5RAP3, KNTC1, PSME1, ATL2, ZFPL1, LRRC59, TPM3, CDK2, IPO4, TCERG1, SNRPA1, SGTA, BRCA1, TCF20, DPYSL2, NAP1L1, BCAP31, KATNAL1, SON, CSRP1, GMDS, STRAP, RPL11, HNRNPA0, EBAG9, RRP12, RPS11, ABCF3, AP1B1, LIN54, RBBP4, METTL21A, CSDE1, STT3B, SLC10A7, CHERP, PTPN1, HSPA1L, AKAP8, ATP2C1, BRIP1, ALG5, FGD3, CNST, PSMA1, GTPBP4, LPCAT1, YWHAQ, DNAJC9, RPS6KA5, SAFB2, MOV10, PPP4R3A, HNRNPC, DNTT, TUBGCP4, CDK5, DIS3, KHDRBS1, BCLAF1, TUBA1C, PSMA3, EIF6, FUBP1, GBE1, DCAKD, GRWD1, RFX1, SRP72, RPN1, ILF2, STMN1, TRIP13, IGF2BP1, G3BP1, DDX1, RP2, UBIAD1, ROCK2, SEC22A, RAB11B, SGPL1, PSME2, HNRNPUL1, DDX54, PSMG1, RPS6KA3, EFL1, CAMLG, ITPR1, ARPC3, SNX27, NSFL1C, RRP7A, MEPCE, EXOSC10, HTT, RETREG2, PLRG1, KANSL3, C1orf52, TIAL1, EMC1, ARCN1, TMEM106C, CHUK, CDKN2AIP, ITPR2, MAPKAPK3, LYAR, ZNF638, NANP, NUMA1, RER1, BPTF, ARL6IP5, THUMPD3, NBAS, EEF1B2, NPC2, RPP30, ATXN10, ATP1A1, NCEH1, VAV1, RPS21, NUCLEOLIN, PSMA4, SIN3A, GOLGA5, C2CD5, AP2M1, DDX39A, XRN2, TAP1, GLUL, RASA1, RAB3GAP1, PYGB, CCT2, PRDX6, FHL1, GPN1, HDAC2, VTA1, CCT7, TRAM1, KIAA2013, GYS1, MYH9, RUSC2, NOL11, UBAC2, RPL21, PSMD14, ARHGAP27, CBX3, SRPRB, PFKL, PGM1, RALBP1, AGPAT1, UBA5, FRG1, IPO8, DDX27, DHX29, ARPC1A, STRN4, BTF3, USP19, CUL4A, PTPN2, LRRC40, OSBPL8, UTP15, SNRNP40, ACTN1, PARK7, STK26, ABCE1, LMO7, FAH, CLASP2, SMARCB1, HSD17B11, IP6K1, TCF12, MCM6, AFG2A, DHX36, MOGS, TMX4, NOP58, GTF3C5, SSH2, NUDT1, CARS1, RCC1, PARP10, INTS3, DARS1, GMIP, RPL6, PSPC1, SRPK2, SART1, RAB7A, PRPF4, ALDOA, SMARCD3, RIC1, PIGK, GALE, BCL11B, ANAPC7, RPLP1, TUBB4B, RNMT, WDR75, RPL3, FAF2, AARS1, PIGU, LGALS9, SNRPD2, TYMS, CASP3, PACC1, HARS1, SLC12A4, BZW2, POP4, NUDT16L1, CANX, MTREX, POLR1G, ADPGK, CDS2, CMTR1, MAPRE2, EXOSC4, STX5, SMC2, RSBN1L, MLEC, CDK13, VEZT, NPM1, CSTF3, PHKB, NEDD8, VPS13A, ESYT1, AMPD2, PRPF6, TASOR, CDC45, PTGES3, STRN, TTN, WASF1, TPX2, LPCAT4, GANAB, MEN1, TOE1, ADA, CUX1, CEP170, DHX15, CLPTM1, DNAJA2, ELMO2, RIF1, CFL1, GARS1, SKAP1, HNRNPM, TPP2, RPL5, CPSF7, UBR1, CPSF6, RPA1, RPS27L, AASDHPPT, API5, QTRT2, UGGT1, UPF2, RUVBL2, HSPA5, ACLY, LSM14B, SCD, RPLP0, DNM1L, MGAT4A, CORO1A, LARS1, CD5, ACTR10, PRPF3, MGA, GOT1, EIF4E2, UBLCP1, NELFB, TMEM209, TNPO3, ENSA, PFN2, PSMD12, GNL3, TMED5, MPDU1, SAFB, GPHN, ACACA, RHOA, TXNRD1, MCM4, UNC13D, EEF1D, KNL1, TP53RK, NPM3, CDK9, PSMB1, TOP2A, RAD21, NCAPD3, ZC3H11A, MYO18A, ALG9, SAR1A, TMED4, SRRM2, RNH1, SPCS1, PSMD8, THRAP3, HDAC1, TALDO1, GTF3C4, SUGT1, MAPK3, NAA30, CLIC4, STING1, NCAPH, DDX18, RPS4Y2, ATP13A1, SACM1L, ABCF1, GRAMD4, CCDC47, RCSD1, XPNPEP1, ATP2A3, CDK1, WDR70, HNRNPAB, BCL2, WASF2, MCM5, AIP, HTATSF1, TMED2, WDR1, NONO, SEPTIN1, TNPO1, MAPK1, SND1, NUDCD2, RPA3, ATP2A2, PCM1, TUBB, RPS5, NUDT21, SYNE2, TAF6, EIF4A2, RNF7, MTA1, EMC4, PA2G4, KAT7, SF3A1, UTS2, LIG3, DGKZ, COPG1, RAI1, PDLIM7, RPS7, DPY19L1, MCM3, TACC3, WDHD1, RBM25, TAF15, AUP1, PRKAA1, NOL6, GMPS, RB1, RPA2, PRDX2, NDC1, FANCI, RPS27, VPS13D, PFKP, LARP1, GOLT1B, EEF1A1, STT3A, SNX5, ZMPSTE24, SMPD4, MED23, EVL, EDC4, RSL1D1, UBXN4, YIPF5, UBR4, SMAD2, EMC8, ARHGAP35, NUP43, ARF4, NELFE, SYMPK, GAPDH, FKBP5, ACTR3, CCT3, PPA1, PPP1CA, AQR, SEC61A1, GALNT7, TMX3, RAB2B, RHOG, SUGP2, STRIP1, UBE2J1, MTHFD1, ALG11, PPM1A, ACSL3, NCBP1, MAPK9, GTF2I, TAF1, PSMC6, ARID1A, CLGN, NCKAP1L, SNRPE, STX18, ACAT2, CDCA2, RTN3, RACK1, COMMD10, SATB1, LRRFIP1, PCCA, CYBC1, PCNP, SRM, TNPO2, KPNA1, SEC63, GDI1, NXF1, ERGIC3, ALG1, KPNA2, TMEM214, NAT10, RAC2, CAP1, RPL4, RPAP3, PKM, PUM3, PAPSS1, EIF2S3, HNRNPK, TELO2, TMED7-TICAM2, PSIP1, CMAS, CTSA, DNAJC7, RNF213, COPS3, ELOA, YLPM1, APEX1, U2AF1, TMEM109, UBL4A, HNRNPD, EPHX2, IGSF8, TIGAR, CRLF3, MARS1, KDM1A, NUDT5, ILF3, SSR3, ERGIC2, LIMD2, PDCD11, ARFIP1, ECHDC1, MAGI1, RPS14, OSTC, GFPT1, KIAA0319L, PPM1G, TTC9C, RPL9, FAM111A, BRCA2, ANXA1, ATP6AP1, SEC11C, TBL3, ANAPC1, ZNF148, RCC2, RAB33B, DUT, RCE1, NR3C1, OLA1, MICAL1, PRP4K, TBCD, TMX1, EMC3, MAP4, CEP152, GPATCH4, NUP85, PASK, RPS28, TDP1, NCLN, BAG6, SPCS3, IDE, ILKAP, ANP32D, RPIA, TMPO, KIF23, EPHX1, RABGGTA, URB1, DYNLL1, RECQL, CHAF1A, TMEM222, RAB5C, AGTPBP1, SF3B2, XPO5, MKI67, FEN1, OXSR1, MOSPD2, RAB21, RD3, PGAM1, RPSA, HLTF, CHD2, PCYT2, SPTLC2, PSMC3, ACP1, RINT1, ELMOD2, EXOSC8, ATP5F1C, IKBKG, RBM17, SPEN, UFL1, AVL9, TTC1, TMEM201, DDOST, TMEM97, EIF3J, VAPB, PREB, SHMT1, MIF, ABHD13, ATP2B4, DDX39B, HAT1, RPN2, TMED9, HSD17B12, FIP1L1, PDS5B, EEF2, HIF1AN, ENO1, NAA40, LPCAT3, DHCR7, USP16, DDX23, RAB18, ZNF598, ADNP, PSMB8, PFAS, JMJD6, CD3E, PGRMC2, ACTN3, GCN1, ERO1A, BIRC6, RFC4, ESYT2, SEC11A, PSME4, PRPF19, DERL2, CD3D, PGM2L1, TUSC3, DHRS7, EIF3D, GART, STXBP3, HPRT1, SEC23B, VPS25, VBP1, PLEC, LCLAT1, RUSF1, PSMD5, TAPT1, CTNNBL1, PNO1, IGF2BP3, ORC3, TASOR2, KARS1, BAZ1B, POLR2M, KTN1, VPS26A, USP39, FAM8A1, CHTF18, BZW1, TBL2, EIF4E, STAT5B, RARS1, HSPBP1, PRKRA, SRRM1, GPAT4, PSMB2, CNOT11, ARHGDIB, C11orf58, HEMGN, USE1, TMCO1, TTI1, PCNA, CLPTM1L, PSMA2, MOB1A, BRI3BP, SIGMAR1, C2CD2L, SCFD1, DAD1, IFT25, CDC37, PIK3R4, NUP160, LNPK, PPP6C, UBE2V1, FADS1, N4BP2, DNAJB1, POGZ, BAG2, COTL1, PSMB3, BOD1L1, BRD4, TAOK3, CCAR1, HNRNPA1, RAB5A, OSCP1, RNF34, NUP210, DIDO1, NOC4L, SYNGR2, RPS20, PSMC4, ENDOD1, EIF4A1, KDM3B, ATL3, EIF4A3, KIF13B, DHX9, DENND11, USP42, YTHDC2, PPP1CB, HSPA8, FLII, PIK3C3, APEH, GPATCH1, USP11, SELENOF, PSMB4, UBA1, MTMR6, CCDC117, TXNL1, PTPN6, WDR43, MYL6, SURF4, XIAP, TTC4, PDCD6, ADSS2, IPO11, CCT6A, SARS1, CTSC, MED15, RBM10, ADAR, WNK1, ACTN4, HMOX2, PFN1, CEP350, FAF1, CHAMP1, PSMD13, NAPG, TUBA1B, CSNK2A1, LAS1L, PRKAG1, YWHAZ, HNRNPF, RNF114, ATIC, SUN1, PRPF40A, ABHD12, INCENP, SLC27A4, NUP50, ANXA6, NSF, CEP97, UFM1, ARPC2, ISOC1, TACC1, ANKRD28, CAD, SEC61B, ARF6, LPGAT1, MCM7, SF3B3, HSPA6, PREP, ARHGEF1, NCAPD2, CD82, NUP205, ATP1B3, NOP56, STIP1, BPNT2, CCT4, KIF5B, TXN, SNU13, SQLE, RIC8A, EIF2S2, HS2ST1, SNRPF, RETREG3, RPL23, IMPDH2, GLOD4, PHIP, PSME3IP1, HINT1, KDSR, SRA1, ALDH3A2, DHCR24, FUT8, TTLL12, NFKBIE, SBNO1, RDH11, TRAF3IP3, CLSTN1, TMED10, NDRG3, LMBRD2, COLGALT1, PRDX3, DIMT1, GCLC, SNRNP70, HNRNPA3, OAS2
Column: media-5.xlsx-Sheet7_Overlap_N_term-Unnamed_2

Genes (60): RASA3, SQSTM1, EPB41L5, SIRT2, NUMBL, PKN1, SLC12A7, UBASH3A, SLC12A9, TANC2, SIPA1L3, SIPA1L2, ADD3, ANKRD27, CASKIN2, NUMB, KIAA1549, ATP11B, BLTP3B, ERBIN, C1orf198, SPTAN1, BORCS6, RPS6KC1, TOM1, ARHGAP39, LZTS1, LAMTOR1, RAB11FIP2, FAM135A, WDR7, TRAT1, STOM, DOCK10, NF2, MTMR1, DENND1C, PLEKHA7, PRAG1, CCDC102A, SNX17, RGS12, HEG1, PKP4, SBF1, PEAK1, PHACTR4, TSC1, ARHGAP32, LRP8, SLC20A1, PTPRK, GPRIN1, FER, SLC30A1, AAR2, ADD1, PI4KA, EXOC7, SPRR1A
Column: media-5.xlsx-Sheet8_overlap_C_term-Unnamed_2

Genes (532): PA2G4, TMED4, HTATSF1, BICD1, TXNL1, SF3B3, ITGAL, AARS1, CSTF3, SKA3, SQSTM1, USP19, RPA3, SF3B1, PDLIM7, FAH, NUMA1, SAAL1, ATP2C1, MYO18A, TTK, RCC2, SCYL2, PLEKHA5, CEP85, MED23, LAMTOR1, CHAMP1, NUP160, CDC37, TUBA1B, MOB1A, COLGALT1, PPM1A, SPNS1, CBX3, CHTF18, DTX1, CAPN1, EXOSC10, PSPC1, ANXA1, CD5, RPS4Y2, COPS3, GAPDH, G3BP1, SNAP23, SRPRA, ARHGAP27, GPATCH1, RPL27, HSPA1L, PPP3CB, PSMC3, PGAM1, AFG2A, TMX4, RNMT, ARID1A, CTNNBL1, NUP50, PTPRK, UBR4, NDRG3, STRIP1, DUT, POGZ, ZDHHC5, TTC4, GPATCH4, GAS7, CMAS, SGTA, PPFIBP1, DOCK10, TMX1, TAF15, RIC8A, NF2, GTF3C5, ARPC1B, DGKZ, NANP, FUBP1, DHX36, FIP1L1, ILKAP, PIK3R4, CASP3, GLUL, RPL9, RSBN1L, CCAR1, AGTPBP1, SRRM2, FUT8, ATP11B, CEP350, AASDHPPT, IPO8, RUBCN, ADNP, MED15, NUP62, TRAF3IP3, NSFL1C, PHACTR4, HEMGN, PDCD11, SLC29A1, SEC22A, ACAT2, PRAG1, LPGAT1, UBA2, PTGES3, RARS1, PRDX2, CD247, FEN1, EPB41, EIF2S2, MAGOHB, EVL, XRCC5, SNRPF, ATP6V1B2, SIRT2, ERGIC2, CASKIN2, STX18, MTMR6, SYMPK, APOBR, MVB12A, IGF2BP1, SRA1, NAP1L1, SBF1, PHIP, CDCA2, ATL3, RAB33B, TOP1, HNRNPAB, STARD3, TOM1, N4BP1, KAT7, TMEM109, NUDT21, RPS23, TMX3, BAG6, XRN2, MIF, BCL11B, VPS16, EIPR1, BCL2, PCNP, ACTN3, FAM114A2, PIKFYVE, EIF6, CHAF1A, XIAP, SLC12A7, SRP72, COMMD10, OSCP1, NELFB, ORC3, FLOT1, UPF2, KCNA3, SARS1, MINK1, PACC1, QTRT2, RNH1, ANKRD28, DNTT, VEZT, RINT1, GSTP1, SF3B2, ARPC2, TRIM28, CDK13, C1orf198, LRP6, SLC1A2, TMEM201, GPRIN1, NUDT5, TMPO, SPART, CCT7, PIK3C3, ARFIP2, HNRNPC, SLC27A4, TNRC6A, EEF1B2, UBA1, ELOA, CLSTN1, CCDC102A, ARL6IP5, STING1, DIDO1, CRLF3, SNAP29, TXN, STX5, VCP, IGF2BP3, PEAK1, CDS2, NUCLEOLIN, STMN1, IPO11, TOE1, RER1, KDM3B, FERMT2, LPCAT1, SCRIB, SSH2, NBEA, SNRPD2, TXNRD1, YIPF5, MYL6, NPM1, STRN, CFL1, NCAPG2, LMO7, STAT3, WDR75, PPA1, HINT1, KIF5B, ZNF148, EPB41L5, RPS6KC1, RBBP4, MDC1, SAFB2, KATNAL1, SKAP1, VAMP2, BAG2, RPN1, ACIN1, CEP97, KCNA2, METTL21A, PARK7, TMED10, PPP1R15B, QARS1, ADD1, AFDN, BLTP3B, ARFIP1, UFL1, BRCA1, LAS1L, MADD, NFKBIE, VPS37A, BRD4, MGA, POLR1G, PKN1, VPS13A, CMTR1, MICAL1, HSPA8, KIAA1549, THRAP3, TSC1, TPI1, UBLCP1, NOL11, LIN54, OLA1, RCSD1, POLR2M, ZMPSTE24, BTF3, CEP152, SUGT1, CUX1, DNAJB1, ABCF1, KHDRBS1, BCLAF1, TRAT1, TCF12, RAI1, ADD3, SCFD1, ARHGDIB, MARK2, MYH9, TCF20, URB1, SNRPA1, ADPGK, C1orf52, TMED9, LSM14B, RAB11FIP1, STOM, AKAP8, PNO1, SPEN, RBM25, TPP2, CANX, DENND11, MTMR1, ARCN1, ARHGAP30, PCCA, INCENP, ACTR10, CAP1, RASA3, GLOD4, FER, SYNE2, TTN, EIF4E2, GOLGA5, ATP6V0A1, FHL1, RBM17, PCNA, MAP4, PSME3IP1, ARHGAP32, ARHGAP35, FAF1, UBA5, PSMB3, AKAP10, RPS28, ANKS1A, RUSF1, STRAP, BPTF, LZTS1, DLG1, WDR43, CDK5RAP3, WDR70, PLK1, CCDC117, PSMB5, PGM2L1, SON, SEC23B, UBL4A, NOP58, TOP2A, MEN1, CPSF7, ADA, ISOC1, SART1, VIM, NPC1, IDE, CHD4, SAFB, ARHGAP39, DAD1, ARL13B, LRRFIP1, SATB1, EXOSC4, AMPD2, RABGGTA, U2AF1, IMPDH2, SNX17, WDR20, RAB3GAP1, CLGN, DDX23, RPAP3, KLC1, STXBP5, VPS26A, HSPA6, DOK2, VBP1, RPL38, FAM8A1, STRN4, ILF3, NUMBL, MAPRE2, TTC1, CLASP2, FADS1, NISCH, GEN1, HMGCS1, NOP56, HSPA5, PSMA3, INPP5B, PFN1, PRPF3, TUBB6, ZC3H11A, DNAJC9, DDX18, HNRNPK, HPRT1, DOK1, DHX15, SLC35F2, SLC20A1, HVCN1, LNPK, NPC2, WDHD1, MOV10, ACTN4, ACTN1, CARS1, RPSA, VTA1, PKP4, YTHDC2, FRG1, MAGED2, ENSA, SUGP2, CHERP, RPP30, PLRG1, GCLC, NONO, NUMB, RETREG3, PSME4, POP4, WDR7, LARP1, TACC1, NEDD8, ERBIN, PLEKHA7, LYPLAL1, TBC1D22B, KNL1, CLCN7, SNX5, RPL23, FKBP5, NUP155, EIF3J, TULP4, CNST, HSPD1, RCE1, CEP170, TUBA1C, GRWD1, CYBC1, HSPBP1, PAICS, C11orf58, STT3B, STIP1, PARP10, BORCS6, SLC2A1, CTSC, SMG7, EFL1, CORO1A, NUDCD2, PGK1, ELMO2, WDR1, EEF1D, PSME2, ATP2B4, HNRNPA3, RPL4, AP4E1, ALDOA, UTP15, DIP2B, DNAJC7, UBASH3A, NUP85, TPX2, CDKN2AIP, PLEC, CPSF6, CTSA, GBE1, TUSC3, SF3A1, NUP133, EMC8, EIF2S3, RPL19, UBXN4, SIN3A, ANAPC1, ROCK2, RUFY3, RAB11FIP2, HNRNPA0, RAD21, RPS27L, USP42, CHD2, PSMB8, OAS2
Column: media-5.xlsx-Sheet11_APvsBulk_NvsCterm-Unnamed_2

Genes (504): RAC1, EIF3B, TM9SF4, UBAC2, CORO7, VIM, PSMD12, CLPTM1L, EIF3H, SGPL1, TOP2A, BIRC6, GNAI3, BZW1, SEC31A, GNAI2, PSMD13, MYH9, AHNAK, AAAS, XPNPEP1, MTDH, CSE1L, BRI3BP, ATP1A1, ELP1, NOP14, IPO9, SLC3A2, STIP1, SUN1, UBE2J1, CPD, FLNB, RPS27, IQGAP1, DOCK7, SLC30A5, RAB18, FHOD1, HELLS, DRG1, SMCR8, EMC3, GSPT1, MCM5, FERMT3, RHOG, GAPVD1, KPNB1, HSD17B12, ATP2A2, FLNA, ERCC6L, CUL4B, TSN, NAA15, SHTN1, KTN1, NCAPD2, CAPRIN1, TOM1, NDC1, FAM120A, TRIM25, RAC2, NUP155, DDX6, CYP20A1, FADS1, SRPRB, VAMP7, NOC2L, SF3B1, CHD4, WWOX, ABCE1, AHSA1, SSR3, ARHGAP1, USP14, PCBP2, ARF1, HLA-G, AP1S1, SEC11A, PGD, SCYL1, WDR3, SPNS1, PLAA, PREP, SEC24B, SCFD1, ERGIC3, EIF3D, AP1G1, TIGAR, CLPTM1, DHCR7, TMEM165, SLC39A11, SLC12A9, HAUS6, CKAP5, GPS1, SLK, AIMP2, XPO1, RAB6A, SMARCA5, CLUH, PTPA, UBA2, LYPLA2, SEC16A, PSMD1, API5, FASN, CLIC4, DDB1, XPO5, LMAN2, BUB1, HEATR1, LSG1, COPG1, WDR75, SEPTIN7, GOLGA4, WDR43, CAND1, PIGK, RNF121, SLC1A5, SCAMP1, CUL2, POLR2B, NAA50, VAPA, AGFG1, AMPD2, TBC1D15, FDPS, HDLBP, RCC2, RAB7A, PRDX6, SYNRG, AGPAT1, TWF2, TNPO1, TMX2, RAB10, USP9X, APEX1, EIF3C, PDXDC1, IGBP1, EFTUD2, TAP1, HDAC2, AHCYL1, PTPN1, IPO7, ATP6V1H, ANO6, SQLE, EIF3G, CORO1A, PLEKHA5, TRIM23, NAT10, DHX9, CDC42, PDS5A, SPTLC2, EMC1, UFSP2, STOM, BUB1B, ARFGAP2, GLO1, MTREX, LASP1, TARDBP, MOGS, BAG6, STX7, ZC3HAV1, TLN1, VAPB, TPP2, HSPH1, YKT6, DKC1, PSAT1, EIF3E, STT3B, STAMBPL1, MAT2A, KCNA2, RARS1, TMPO, NCBP1, TAGLN2, MOSPD2, LCLAT1, EEF1G, GALNT7, DAGLB, PRDX1, ABHD12, DIP2B, GDI2, ARL6IP5, MARS1, GEMIN5, TMED5, PDS5B, ESYT1, LPCAT4, GPAT4, OSTC, CNDP2, LRRC59, RAB35, STARD3, EIF3A, TMCO1, TANC1, FMNL1, KIAA2013, VAV1, M6PR, STXBP5, COLGALT1, TXNL1, PIGU, BZW2, NUP205, NPC1, SRPRA, SPCS1, SEC61A1, TMEM209, NOP56, PREB, PSMD8, OSBPL8, AP3S1, ATL2, CFAP20, SLC35E1, SLC7A5, ESD, CYRIB, DHRS7, IARS1, NUP210, SRPK1, COPB1, NUP93, WDR36, PABPC1, ABCF1, TECR, RNH1, SNAP47, ERGIC1, KPNA2, G3BP1, ITGB2, RAB11B, DPP3, ANAPC1, ADH5, EIF4B, CDS2, SAR1A, SCAMP3, SEC61B, EIF3L, RTN4, PNP, STIM1, UGGT1, SNRNP200, LPCAT1, APOBR, MPDU1, LDHA, ABR, ARCN1, NISCH, ITGB1, LBR, ESYT2, SLC12A7, SSRP1, PSMD6, YIF1B, RAB5C, CISD2, GCN1, VPS35, GNAS, PLIN3, SLC16A1, STAT3, BSG, RPL10A, DYNC1H1, TALDO1, CAD, GLG1, COTL1, PSMD11, MGAT2, EPB41L2, CDV3, EMD, NOL6, ATP1B3, SEC23B, SLC30A7, RCE1, SLC38A1, SND1, LARS1, TARS1, BYSL, CLCN7, STAT1, COPA, TFRC, HSD17B11, TRIP12, RER1, RAP1B, ACLY, TOR1AIP1, SURF4, AUP1, SLC38A2, EIF4G2, NMT1, SMPD4, SUPT16H, ALG5, MAN2A1, XPOT, ATP13A1, ARFGEF2, TMED10, ACSL4, RPN2, KDSR, DRG2, PPA1, RAB3GAP2, PRPF8, GPI, VPS26A, HACD3, PSMD3, SLC7A1, JPT1, PARP1, ERAP1, SLC2A1, NCKAP1L, PAK2, ARF6, DERL2, BUB3, ATL3, CLTC, ERO1A, STT3A, PFKL, SEC63, ARPC4, EMC4, SLC29A1, ACSL3, SLC30A6, GANAB, PTPN6, ATXN10, KANK2, CUL3, ATP6V0A1, DNMT1, MYBBP1A, HACL2, SYNGR2, CCDC47, PDAP1, EIF2A, VAT1, DIMT1, TM9SF2, HSP90AB1, TMEM97, IPO5, UTP6, ARF5, ABCC1, DDX3X, IPO4, KIDINS220, RANBP2, NOP2, ERGIC2, SLC20A1, EHD1, HSPA8, DDX18, COPB2, TM9SF3, TMED9, KCNA3, RRM1, KPNA3, PRMT5, ZMPSTE24, USE1, SF3B3, TRAM1, EEF2, GNAQ, SPCS3, USP39, IGF2R, MPP1, DHFR, RAB14, CDC37, EEF1B2, SLC4A7, MAN1A2, USP19, NCAPG, LAMTOR1, ACTN4, CPSF1, COPS3, NCEH1, NUP98, CAPG, AKAP13, PES1, MINK1, NECAP2, ACTR2, LNPEP, VPS13C, LCP1, HUWE1, PICALM, RAB1B, HAT1, PSMD2, RRP12, TMEM87A, DCAKD, EPHX1, ANKLE2, AP3D1, RNPEP, UBR4, JPT2, CCNB1, PDCD6, RDH11, AP1M1, TXN, ILF2, GALNT2, THOC2, RUSF1, XAB2, UBXN4, LMAN1, RAB2A, SOAT1, AFDN, PPP6R3, GART, SPG21, ERBIN, UBAP2L, NUDC, NPEPPS, PCNA, SACM1L, CLINT1, EIF4G1, YWHAQ, SORL1, FAF2, ATP6AP1, SEC22B
Column: media-6.xlsx-Sheet2_Overlap_Bv-2_vs_JTC-Overlapping_and_unique_Kv1_3_interactors_in_Jurkat_T-cells_and_BV-2_cells

Paper: PMC11760797 (part 3 of 6)
